Gene lists read by software from the paper's tables and supplementary files (Rummagene). Names were converted to human gene symbols, whatever the organism studied; row order is not kept.

Genes (14): ACTG1 AURKC CDHR4 CHCT1 CLDN4 FETUB GNMT GPX6 PDE4D PRDM16 SPATA33 STK10 TGM3 THEM5
Column: 12916_2022_Article_2685.nxml--Gene_annotation; 12916_2022_2685_MOESM2_ESM.docx-6-Unnamed_0; 12916_2022_2685_MOESM2_ESM.docx-7-Unnamed_0; 12916_2022_2685_MOESM2_ESM.docx-8-Unnamed_0; 12916_2022_2685_MOESM2_ESM.docx-12-Unnamed_0
Caption: pSuggestive < 1e−05 (Fig. 2a, b and Supplementary Table 2), and among them three (cg144590**3**)  Differentially methylated regions with rapid weight growthGenomic coordinatesTHEM5CLDN4FETUBLOXL1-AS1PRDM16STK10C17orf64TGM3GPX6ACTG1PDE4DCDHR4SPATA33ALOX12-AS1AURKCGNMT

Genes (28): ANGPTL5 ARID5B ASIC2 ATP1B1 BMAL2 CDC50A CFAP20DC CRTC1 FOS ITPR2 KCNK1 KCNMA1 KLF9 KRT80 LYPD6B MAFF MCF2L PINK1 PRDM16 RARA SLC10A5 SLC25A13 SLC6A12 TAP2 TENM2 TGFB2 TPCN2 YPEL1
Column: 12916_2022_2685_MOESM2_ESM.docx-1-Gene_name
Caption: Of the total **2**  Additional file 2: Table S1. Comparison of characteristics of the ALSPAC, ENVIRONAGE, EXPOsOMICS and GXXI cohorts by rapid weight growth status. Table S2. 49 CpGs associated with rapid weight growth in the meta-analysis of EWASs with PSuggestive <1e-05. Table S3. Results from sensitivity analyses adding birthweight and delivery mode, removing cell types from confounders, excluding mothers with gestational diabetes and non-white European children, for the CpGs with PSuggestive <1e-05 in the meta-analysis of EWASs of rapid weight growth. Table S4. Information available on maternal gestational diabetes, and white European ethnicity in the study population. Table S5. Results from sensitivity analyses of differentially methylated regions adding birthweight and delivery mode, removing cell types from confounders, excluding mothers with gestational diabetes and non-white European children. Results are shown only if the region has FDR- and Siddak adjusted p-value < 0.01 in DMRcate and ENmix-comb-p, respectively, in sensitivity analyses. Table S6. Count of missing CpGs for calculation of gestational age clocks and Spearman’s correlation coefficients between DNA methylation and chronological gestational age. Table S7. Results from meta-analyses of total, natural direct and indirect effect of prenatal exposures on rapid weight growth via gestational age acceleration. Table S8. Results from overrepresentation analyses (ORA) of transcripts associated at PSuggestive < 1e-05 with the 44 CpGs related to RWG and the 96 CpGs belonging to the 16 DMRs related to RWG. Table S9. List of CpGs belonging to each of the 16 DMRs associated with RWG with FDR- and Siddak adjusted p-value <0.01 in DMRcate and ENmix-comb-p, respectively. Table S10. Study population characteristics of the four studies (ALSPAC, ENVIRONAGE, EXPOsOMICS and GXXI) and total population included in the meta-analysis of EWAS of childhood overweight. Table S11. Look-up analysis of childhood overweight for the 44 CpGs associated at PSuggestive <1e-05 in the meta-analysis of EWASs of rapid weight growth. Table S12. DMR that is associated with rapid growth and which is also significantly associated with childhood overweight

Genes (26): ANGPTL5 ARID5B ASIC2 ATP1B1 BMAL2 CDC50A CFAP20DC FOS ITPR2 KCNK1 KCNMA1 KLF9 KRT80 LYPD6B MAFF MCF2L PINK1 RARA SLC10A5 SLC25A13 SLC6A12 TAP2 TENM2 TGFB2 TPCN2 YPEL1
Column: 12916_2022_2685_MOESM2_ESM.docx-2-Unnamed_1; 12916_2022_2685_MOESM2_ESM.docx-3-Unnamed_1; 12916_2022_2685_MOESM2_ESM.docx-4-Unnamed_1; 12916_2022_2685_MOESM2_ESM.docx-14-Gene_name

Paper: PMC9831885
